Paper: PMC12617799
Source: Rummagene, which extracts columns of genes from supplementary tables. Genes are given as human symbols even where the study used another organism, and not in the table's order.

Column: main.nxml-Table_2-Formulation
Genes (6): F3, F5, F2, F7, ATP5PF, F8
